Paper: PMC13642972
Source: Rummagene, which extracts columns of genes from supplementary tables. Genes are given as human symbols even where the study used another organism, and not in the table's order.

Column: WRR-34-0-s001.docx-0-Antibody
Genes (7): CD14, CD19, CD34, NT5E, PECAM1, PTPRC, THY1
